Paper: PMC3192723
Gene lists read by software from the paper's tables and supplementary files (Rummagene). Names were converted to human gene symbols, whatever the organism studied; row order is not kept.

Column: pone.0025761.s007.docx-0-nearest_gene
Caption: of integration demonstrating that they were derived from independent reprogramming events (Figure 1D and **Table S1**)  Integration sites of four factors in iPS. Integration sites were identified by inverse-PCR.(DOCX)  Click here for additional data file
Genes (44): TTC39B PSG5 LMO4 FADS2 PIP4K2B SLC16A2 WNT2 TRIO TFE3 MYBL1 GNB5 PGAM1 PCGF6 SLC20A2 GALNT6 FGF5 FMO3 TMEM130 CLN3 AGFG2 NUP155 ABLIM3 LCLAT1 CAPN2 ARFGEF1 VEGFC ARMC2 CALML3 MPDZ BMPER CCT8L2 PTPRQ CWC15 TRIM43 FHL3 POLR1F BFSP1 GPSM3 TMEM33 KLF10 PRNP EIF4G3 PRMT7 MAGI3

Column: pone.0025761.s007.docx-0-nearest_genes_flanking_opposite_viral_end
Genes (28): DNAH5 SLC4A8 PIWIL3 MOGS PBX2 MT3 ANXA13 BBS9 AMOTL1 FOXO3 CAPN8 HORMAD2 NEIL3 CYP1B1 FRMD8 AZIN1 OR11H1 CPA6 DSTN ASB13 ZCCHC13 HS3ST2 TNS4 CD47 MROH9 TOM1 OTOA NTSR1
